Paper: PMC7505971
Gene lists read by software from the paper's tables and supplementary files (Rummagene). Names were converted to human gene symbols, whatever the organism studied; row order is not kept.

Column: 41467_2020_18151_MOESM6_ESM.xlsx-Sheet1-Unnamed_13
Caption: by both call-sets (690 SNPs, 15 insertions, 50 deletions), but some discrepancies remained. Notably, **4**  Supplementary Data 4
Genes (277): MYL11, IMPDH2, TREH, SMARCD1, TSSK6, OGG1, DNM2, EIF3M, GPX3, NDUFB1, GATC, TATDN1, VWA5B2, HSPE1-MOB4, CP, LRRC39, PLAU, RAVER1, NRAP, SAC3D1, MICOS10-NBL1, INPP5F, KCNT1, DNPH1, CAPS, NRDC, TBPL2, SRR, LDHD, SIGLEC14, TMOD4, CDT1, ATAT1, ASB3, LENG8, PPP3R2, PKD2L2, CHERP, CD177, JADE1, ASB14, TTLL13, MARK2, CES2, MGME1, RPL36A-HNRNPH2, RBAK-RBAKDN, WFDC10B, JADE3, OOSP2, PRPF6, GPX4, INKA1, BRCA2, ZFP57, DNAJC24, NEDD8-MDP1, KRI1, CDH23, JADE2, TAOK2, ZNF687, GAS2L1, NOXA1, SLC26A11, SUMF2, GYPA, MYH7B, FTSJ3, GCNT7, DCTN3, MADD, MRM1, LIAS, SLC25A41, MUC1, LPXN, SHF, MRPS17, NIM1K, AGAP2, FLRT1, RPEL1, HDGFL2, NDE1, PPIL2, CERS2, CENPU, SEMA4B, KIR2DS4, FAM228B, USP16, UBAP2, ARL6IP4, BOP1, LIN37, PALM2AKAP2, TRPM5, CCDC33, MRM3, NDUFA13, MPIG6B, PES1, OR51T1, WFDC6, PPP2R1B, TSFM, RBM14-RBM4, MAP3K11, DNAH11, PROCA1, SRA1, ARPIN-AP3S2, RNF103-CHMP3, BORCS7, PRM3, SELENOP, RGP1, CYFIP1, TSR3, CWC15, JMJD7-PLA2G4B, METTL1, CIAO1, TPP1, PRPF40A, DCAF13, AMIGO3, ACACA, GPN1, LRRC75B, SNCG, GTPBP6, NAPRT, CAP1, BCL2L2-PABPN1, CT83, DEFB118, AUP1, KCNK15, SFTPC, EDRF1, FASN, RAB41, CIPC, AMIGO2, CDNF, FCGR3B, RITA1, TLCD4-RWDD3, VSIR, PPAN-P2RY11, MRI1, RANBP1, FKBP7, EXOC7, P3H3, SELENOH, PAF1, SUGCT, NUMA1, SARM1, RNF139, UGT1A10, RECQL4, TRMT5, DBNL, PGM3, EID1, RILP, NUBP2, FAU, TARBP2, ITGB3, KMO, NEURL1, BIVM-ERCC5, CFB, C1orf167, PLET1, GTF3A, HNRNPAB, CEP290, EPPIN-WFDC6, ST20-MTHFS, AFMID, HPN, IGSF22, BAP1, ADIG, CCDC183, CFAP52, SOFU1, REC8, SPDYA, MINK1, CXCL16, ATP5MF-PTCD1, ALG2, EMG1, NDOR1, XRRA1, MOCS3, SAMD1, RBP5, PPM1E, CDK11B, MAST1, PCDHAC1, ZNF467, SH2B2, SOX7, TSC22D3, INTS3, UGT2A2, TUFM, TSNAXIP1, COG4, STPG3, RPL17-C18orf32, H2BC15, SELENOT, RNF40, FGF2, GCOM1, OVCH2, SDR39U1, DDX17, GALE, BRF2, SHPK, FLOT1, CSPP1, FEN1, GCKR, CFHR4, SMC1B, ZNF385C, DUOXA1, SMPD1, TPSG1, PTPRB, STUB1, MST1, TAPBP, LDB3, CTU2, ELMO3, NIFK, BSCL2, TMED7-TICAM2, SPAG8, UGT1A8, B3GNT8, SGSM3, LUC7L2, LRTOMT, LY75-CD302, LYSET, ERN2, LBR, TNNI3K, TAP2, RSKR, KDM7A, IFRD2, KCTD7, KLRC2, DNAH17, TIFAB, NUDT1, STON1-GTF2A1L, PCDHGB6, PRODH, RBIS, CDSN, MALRD1

Column: 41467_2020_18151_MOESM6_ESM.xlsx-Sheet1-Unnamed_23
Caption: by both call-sets (690 SNPs, 15 insertions, 50 deletions), but some discrepancies remained. Notably, **4**  Supplementary Data 4
Genes (359): MED29, TRMT2A, EFCAB13, CHAC2, DDX42, EDEM1, MOB4, RBAK, APBB1, TRPC4AP, RPL17, TK1, SRXN1, MRPS18B, SCARF1, RASL10A, FNDC4, IER3, FPGT-TNNI3K, HSPB6, MOAP1, MOG, MBP, ARL6IP6, HNRNPL, CDKN2D, WFDC13, UGT1A1, DEFB119, RNF123, BLTP2, PCNX3, AP3S2, MMP23B, PHKG1, CIB1, MRTFA, BCL2L2, TBC1D24, GPC1, CENPU, MTG1, KEL, ATP5MG, SBNO2, PLK1, GBA2, TRMT13, CIAO2B, DNAH12, TNXB, CHMP3, NODAL, ZNF585B, CUL9, UGT1A6, LYPLA2, GLOD4, CFAP119, PLEKHA3, PSMC5, UGT2A1, SERP1, SP9, PA2G4, RNF103, STON1, KHSRP, C2, PRM2, RNF169, ATG14, KCNAB2, CELF2, SIGLEC5, ERI2, FCSK, IPO4, RIBC2, MRPL49, KIR3DL1, JADE3, SLC33A2, PCDHA9, P2RY11, PRPF18, ICAM3, RBM4, APRT, H2AC15, TRIM46, ZNF660, SLC27A3, PDCD2L, TMEM258, CPSF2, C1QTNF9, CCT8, NCBP2L, RALGAPB, CUX1, HTRA2, KDM4D, RNASEK, JMJD7, DUOXA2, PINX1, DNAH14, USP43, E2F4, CDH23, N4BP2L1, BCKDHA, BIVM, SIK2, HSPA14, ANAPC15, GGT1, FAM13B, ERCC5, FMC1-LUC7L2, CCDC57, PSAP, HIRIP3, HPS3, ARID3C, NAALADL1, RCOR2, NIPA2, DNASE2, CAMK1, TATDN1, NDUFB9, LSMEM2, PPT1, C10orf105, CDCA7L, PGBD3, ZNF770, FBXW10B, TMEM127, GFOD1, GYPB, MTHFR, HABP2, SLC25A32, TRPV1, RIOK2, ZFP91, SUPT6H, LRRC14, SCN1B, CTSD, CYP11A1, MDP1, PRKCH, RTF2, DPM1, GNG3, ZNF436, MMRN2, JADE1, TRIM16, FBXO17, ATG4D, C6orf136, ASIC1, TMED7, CCDC73, MSC, KIF19, SUGCT, OOSP2, LRRC53, EDRF1, CEACAM5, EDEM2, TNIP1, CT83, CRCP, KDM7A, NBL1, HTR5A, ENTPD8, LMO7, FCGR2B, LPCAT3, SLC38A6, ALG3, CCDC7, PDE11A, PLIN4, NCOR2, DCANP1, ZMYND15, ARFGEF1, ADGRA2, HSPE1, ZNF585A, LENG9, NELFB, NDUFAF3, KDELR3, CDH4, SEC61B, CLSTN3, CFAP206, GNAS, PHYKPL, KCNK7, TADA2A, SLC46A1, C19orf53, YPEL1, SH2B1, TRIM37, ARR3, MTIF3, C17orf107, STOM, ERLIN2, CCDC121, CYP27B1, CFHR2, TBC1D3, VTN, SLCO1B3, PLET1, MYH11, TIMP2, TRMT61B, MYZAP, YJEFN3, ZNF713, SIRPB1, USP34, DHRS11, PRKACA, SGSH, PTCD1, ZNRF1, PTPRR, KLRC3, NPFF, OPN3, GNPTG, SNX5, PSMB8, SAMD4B, PIEZO1, PLXNB2, RITA1, ABCB9, GMPPB, MTHFS, MCMBP, APOA2, EIF4EBP3, PABPN1, SHC4, RIMS4, SUPT7L, BMP1, PYCARD, PHLDB1, MACROD1, IL18BP, NIFK, PI4KB, ZACN, TRIAP1, PLEKHO2, MYBPC3, TSR1, RANBP3, PGS1, PCED1B, NPR3, DUOX1, DGCR6, PLCXD1, TMED1, DCPS, AREL1, ZNF776, PALM2AKAP2, DCDC1, BTBD18, SNX8, NEURL1, IL10RB, JADE2, DQX1, LY75, CACNA1H, LAMTOR1, KALRN, NIM1K, ZMYND8, GJD3, SOHLH1, TMEM86A, MMP26, PSORS1C1, RWDD2A, GAL3ST1, IGFALS, OPN4, JMJD8, PCDHGA12, NPR2, EEF1AKMT3, FCGR3A, NDUFA13, RABGEF1, TSSC4, CCDC152, NOL7, UMODL1, C19orf44, CENPT, NUDT6, OSBPL9, ZNF17, SETDB1, RWDD3, RPL36A, GTF2A1L, ELMOD1, EPPIN, SLC29A2, CCDC183, PDE4DIP, ERCC6, UBE2R2, GNB3, CSNK2B, CIPC, SLC25A21, ZNF512B, L1CAM, HSF1, GRIN3A, DRC4, ZBTB22, RPL9, MALRD1, LY6G6C, MROH6, UBA7, SCNM1, COG8, NKIRAS2, TAF10, E2F5, MSMP, KHNYN, PHF7, TMEM203

Column: 41467_2020_18151_MOESM8_ESM.xlsx-Sheet1-Supplementary_Data_6
Caption: not by MC3 in exonic regions as defined by gencode.v19 (Fig. 5a). We observed **6**  Supplementary Data 6
Genes (203): MGMT, FOXA2, ARAF, IL7R, CHEK2, EEF1A1, CDK4, RNF111, SMARCB1, PTPRD, PIK3CA, AXIN2, BRAF, BCOR, GRIN2D, ACVR2A, CDH1, CACNA1A, SPTAN1, TGFBR2, PCBP1, TCF7L2, CREBBP, MTOR, NOTCH1, TBX3, FOXA1, MED12, KDM5C, RBM10, ERCC2, DNMT3A, AJUBA, SPOP, POLE, NCOR1, EEF2, CTNNB1, SMARCA4, ARID5B, PIK3R1, RET, IDH2, CHD4, ARHGAP35, SETBP1, ZFP36L2, CARD11, RB1, DACH1, SMC1A, FOXQ1, KMT2D, GABRA6, SETD2, FLNA, CNBD1, USP9X, JAK2, KLF5, PDS5B, AKT1, TGIF1, CHD3, BAP1, FAT1, KMT2C, PSIP1, LATS1, DHX9, FGFR3, ZFHX3, PTCH1, APC, NF1, ZMYM3, HLA-A, MSH2, B2M, STK11, KMT2B, POLQ, HUWE1, PIK3R2, HGF, LATS2, ZNF750, RASA1, KIT, CEBPA, TRAF3, TAF1, DIAPH2, MGA, MUC6, H1-4, JAK1, RRAS2, CIC, GNAQ, NRAS, FUBP1, ZBTB20, LEMD2, SPTA1, ERBB4, CUL1, LZTR1, KEL, SRSF2, CTCF, ALB, KRAS, UNCX, RNF43, TP53, CTNND1, ATR, TSC1, MECOM, PBRM1, KDM6A, ARID1A, APOB, THRAP3, JAK3, NOTCH2, MYH9, IRF6, RARA, GATA3, CHD8, TSC2, ZFP36L1, KMT2A, RAD21, KIF1A, MYC, RPL5, ZBTB7B, RAC1, ZC3H12A, HRAS, EGR3, ATRX, COL5A1, DDX3X, GNAS, CDK12, PIM1, TBL1XR1, TET2, PTEN, VHL, MAP3K1, BTG2, CYLD, ALK, PLXNB2, WT1, CDKN2C, AR, AMER1, FBXW7, PPP2R1A, CDKN1B, KANSL1, PDGFRA, MAP3K4, SMAD4, SMARCA1, PLCB4, DMD, CDKN1A, NF2, PIK3CG, KEAP1, RPL22, BRCA2, PPM1D, MACF1, ELF3, GNA13, CDKN2A, PGR, ATF7IP, POLRMT, ESR1, SOX17, AXIN1, PTPRC, RUNX1, ARID2, RXRA, STAG2, CCND1, CD70, EPHA3, ZCCHC12, INPPL1, MAP2K4, ATM, EPHA2
